Paper: PMC8232708
Source: Rummagene, which extracts columns of genes from supplementary tables. Genes are given as human symbols even where the study used another organism, and not in the table's order.

Column: ijms-22-06426.nxml--Unnamed_0
Caption: BSA group and TET3 in the SERUM group showed higher methylation in female blastocysts (**Table 2**)  Sexually dimorphic methylation tiles (p < 0.05 after correction and methylation values differences over 10%) overlapping genes involved in the DNA methylation machineryDNMT1DNMT3ADNMT3BZFP57TET1TET2TET3UHRF2
Genes (8): DNMT1 DNMT3A DNMT3B TET1 TET2 TET3 UHRF2 ZFP57
